Paper: PMC11575551
Gene lists read by software from the paper's tables and supplementary files (Rummagene). Names were converted to human gene symbols, whatever the organism studied; row order is not kept.

Column: NA-006-D4NA00497C-s001.pdf-1-S16
Genes (5): RPS16, RPS17, RPS23, RPS25, RPS26

Column: NA-006-D4NA00497C-s001.pdf-2-S5
Genes (6): RPS13, RPS18, RPS19, RPS20, RPS25, RPS27
